Source: Rummagene, which extracts columns of genes from supplementary tables. Genes are given as human symbols even where the study used another organism, and not in the table's order.

Genes (94): LGALS3, CHI3L1, BRCA1, PCNA, GMNN, BCAT1, MAD2L1, OTUD1, PBK, TTK, KIF15, GRAP, DLGAP5, CYSLTR1, IGF2BP3, CTSD, PPA1, DSCC1, CYB5R2, DPEP2, CDK1, MYBL2, GNG7, TYMS, AIMP2, ASPM, MCM6, GINS1, BUB1B, GAPT, ANLN, CDT1, DEPDC1B, CDCA7, C12orf42, DTL, DEPDC1, MRPL15, KIF2C, ATF3, KIF14, ZWINT, AHCY, LUM, CDC20, CCNB1, NUF2, RAD51, ASF1B, CEP55, SACK1D, SPC24, SGTB, NCAPH, VNN1, CENPF, FNDC3B, TRIP13, KIF4A, PGD, GLIPR1, RAD51AP1, MELK, CCR6, CXCL11, OIP5, RIC3, C17orf58, POSTN, STIL, RASGRP2, HMMR, ZNF185, SHCBP1, RGS13, TOP2A, ECT2, JUN, BYSL, FRK, ADA, CDCA8, LRRC59, KIF23, GPNMB, NEK2, BUB1, FCRL1, LDHA, POLQ, CCNE2, TFRC, LRR1, FCER2
Column: medi-101-e29312-s001.docx-0-Unnamed_0
Caption: Supplemental Digital Content

Paper: PMC9276187
